Paper: PMC9029140
Gene lists read by software from the paper's tables and supplementary files (Rummagene). Names were converted to human gene symbols, whatever the organism studied; row order is not kept.

Column: pharmaceuticals-15-00414.nxml--Gene_Name
Caption: might be key targets. After comparing these findings with those supplied by enrichment analysis (**Table 3**)  Top 10 genes ranked by degreeAKT1GAPDHTP53MAPK3EGFRTNFalphaMAPK1SRCCASP3HSP90AA1
Genes (9): MAPK1, MAPK3, TP53, EGFR, CASP3, AKT1, GAPDH, SRC, HSP90AA1
